Gene lists read by software from the paper's tables and supplementary files (Rummagene). Names were converted to human gene symbols, whatever the organism studied; row order is not kept.

Genes (10): WIF1, ANXA3, RBP4, COL8A2, FMOD, CYFIP2, GPC3, COL3A1, PTN, PRELP
Column: 1471-2164-8-458-S13.xls-Additional_file_13-Additional_file_13
Caption: to overlap exon-exon junctions, and to have a melting temperature of 60°C (Additional file **13**)  Additional file 13Primers used for realtime qRT-PCR  Click here for file

Genes (198): IRF1, DHFR, TMEM45A, MRTFA, MYO5A, ANXA2, PDLIM5, CRY1, ZMYM4, MSRB1, HNRNPDL, ITCH, EPX, IL1R2, PLXDC1, UCP2, MCM3, UNG, CDC20, NCF1, ANGPTL2, ARHGAP45, PLK4, CDC25B, BTRC, PALS1, PTPN2, TMC6, H3-3A, LILRB2, BLM, CORO1A, TYROBP, TAP1, FEM1B, PSENEN, CTIF, SLC7A6, RASGRP2, IER3, PTPN6, C1QTNF3, AKTIP, NETO2, ATP2A3, IGLL1, FN1, MAPK1IP1L, GPSM2, CD83, RBM38, NCKAP1L, FAM149B1, TTC3, UROD, MRPS22, TUBA4A, KIAA0586, AIF1, MARCKS, LAMA2, GPM6B, PRDX2, ERCC8, SPTB, CD79B, BBOF1, RAB2A, FKBP9, SMYD2, FGFR2, MCL1, HLA-C, ADCY1, ZZZ3, DGKD, ERP44, LY86, UST, HSF2, DLG1, CCDC9, TACC3, MKKS, GYPC, BCR, OSBPL3, WNT5A, PGLYRP1, ULK2, TMEM97, TXNDC9, MKI67, SQOR, ABRAXAS2, CREB5, MMP16, DIAPH2, FGR, PIM1, KIF13A, PLEK, FOXD1, CEBPD, BCL7A, MARCHF3, ARHGEF18, LAPTM4B, FPGS, TKT, AUTS2, TNN, HCLS1, SAR1A, IL2RG, BLVRB, BICC1, CCND3, ADAM22, FPR1, DIP2C, PRTN3, GOLT1B, NAV2, RAC2, CROCC, HLF, UCHL3, ADAMTS9, MLLT3, UBE2L6, ARHGAP25, TCF3, CCNF, UBE2O, HAUS5, APOC1, LYVE1, MSX2, MBP, AIP, C1QA, SAMD4A, STXBP2, ITGB1BP1, MBNL2, CENPF, COL8A2, STT3A, POLR3C, HIVEP2, DYNLRB1, SACS, LAPTM5, CIZ1, ZEB1, ACOT9, CFD, TAGLN, STARD13, MKNK2, ROR2, TF, HDAC4, ZMYND11, HTRA2, SEPTIN6, AZU1, RUFY3, IL1R1, APOBEC3G, FBLN1, IQGAP1, SYNE1, RRAGB, PSTPIP1, FCMR, MAT2A, ASAP2, IFT38, LST1, YY1, TIAM1, IL17RA, ADD1, GLT8D1, CLCN3, FXR1, DPYSL3, ZFPM2, CEBPA, CA12, AMMECR1, MLLT11, MIA2, B3GALNT1, CAP2, PDE4DIP
Column: 1471-2164-8-458-S9.xls-Sheet1-Unnamed_1
Caption: genes with P < 0.01 was produced from each pair-wise comparison (Additional files 8, **9**)  Additional file 9Genes identified to be differentially expressed (P < 0.01) by matched pairs analysis between unfused lambdoid and sagittal sutures. A positive value indicates higher expression levels in lambdoid sutures and a negative value indicates higher expression in sagittal sutures  Click here for file

Genes (234): FCN1, KIAA0040, LTF, BCKDHB, MARCHF2, DEFA4, UTRN, UBE2H, GMFB, CUL4B, DEFA1, MKI67, RHOG, THBS1, HLA-DRB1, POLR2A, HLF, PLA2G4A, DCP1A, ZMYM6, NCF4, TMC6, ILRUN, NNMT, RNASE3, KLF1, TFE3, S100A8, CES2, DLAT, DUSP1, TKT, CAMP, CSTA, SLC25A11, GYPC, RRAGD, DDX3X, PLCXD1, MPO, CSF1R, LAPTM5, CBFB, STXBP2, CD79B, NUP50, EPHA3, WNT5A, CALCRL, PALS1, TNFAIP3, ENPP1, CORO1A, SLC43A3, SMARCA4, SCARB2, STIP1, MSRB1, NFYA, PLAAT4, TPM3, LSP1, CD84, SNX6, PPBP, MAP2K2, EZR, GTF2I, ZFP36L1, GPC3, SLC6A8, SLC2A14, HBG1, CAPN3, CTSD, ATG12, GAS7, PGAP6, CREB1, MLXIP, CXCL12, STAB1, TTC23, TIMP3, FOXO1, PRG2, PRDX2, LILRA2, GPSM3, SIN3B, CYBRD1, FOXP1, FKBP5, DNAJB4, PLEK, SEC23IP, UCP2, LCN2, DLG1, PCNT, C1QTNF3, PRKD2, SQOR, SAR1A, ATP1B1, FCMR, KLF6, PRKAA1, PGLYRP1, NUSAP1, AIF1, ARFIP1, ADA, COL6A1, GNG7, BRD3, GYG2, SEPTIN6, MIS18BP1, ATP8A1, MAN1A2, CD52, PAX5, BPI, EGFL6, TNFSF10, LOX, FPR1, CLIC4, MX1, KLHL7, IFI30, IGFBP4, TAPBP, MFNG, CLU, HLA-DPB1, COL3A1, PTPRC, OLFM4, IGLL1, PABPN1, MICAL1, ADK, PTPN2, ICAM3, SLC4A2, RBFOX2, IFNAR2, NCKAP1L, EDIL3, ACP5, PREPL, SYK, MBP, TF, LAPTM4B, AQP3, STEAP3, H4C3, SERPINA1, GRINA, ARHGAP45, AK2, MAP2K3, SORD, COMP, DUSP10, FH, SLC16A3, PPP1R12A, ATP2A3, NFIB, CANT1, WNK1, TMOD3, NDRG1, ITGB2, SSR1, KLHL20, CTSG, MPHOSPH9, NBL1, PHF20L1, WIF1, LST1, KDM4B, TMEM97, ATF2, RBM38, PSPH, SLC7A6, FGR, ANAPC5, PRTN3, CTSB, EPX, S100P, ATP6V0E1, SCYL2, GSN, KIF2C, PKIA, SEC24A, CCN1, HP, ANPEP, MYO1F, CDC20, PILRB, AZU1, DOK5, CALD1, FXYD5, RBMS3, LMAN1, CDC42EP4, SPAG9, NCF1, ZYX, RASGRP2, HBA1, CAP2, MBNL2, GATAD2A, SEL1L, PTPRB, RREB1, CST7, APOC1, TACC3, NPEPL1, CRISP3, TWF1
Column: 1471-2164-8-458-S8.xls-Sheet1-Unnamed_1
Caption: significant genes with P < 0.01 was produced from each pair-wise comparison (Additional files **8**)  Additional file 8Genes identified to be differentially expressed (P < 0.01) by matched pairs analysis between unfused coronal and sagittal sutures. A positive value indicates higher expression levels in coronal sutures and a negative value indicates higher expression in sagittal sutures  Click here for file

Genes (10): PTN, COL8A2, CYFIP2, C1QTNF3, RBP4, FMOD, WIF1, PRELP, ANXA3, COL3A1
Column: 1471-2164-8-458.nxml--Gene
Caption: transcript for the comparison of expression values obtained by qRT-PCR and microarray analysis (Table **5**)  Linear correlation between microarray and qRT-PCR dataANXA3WIF1CYFIP2PTNPRELPFMODC1QTNF3 long isoformC1QTNF3 short isoformRBP4GCP3COL8A2COL3A1Average Correlation

Genes (9): PTN, RBP4, C1QTNF3, ANXA3, WIF1, FMOD, PRELP, CYFIP2, GPC3
Column: 1471-2164-8-458-S11.xls-Sheet1-Additional_file_11
Caption: data obtained from the larger cohort of patients which included 7 syndromic patients, and **11**  Additional file 11Syndromic and non-syndromic sutures are not significantly different. P-values from Student's t-test comparing gene expression between syndromic and non-syndromic samples from for each stage of development. Samples from different suture sites were combined for analysis  Click here for file

Genes (604): MPP1, THBS3, EPHB2, CXCR2, RIPOR2, PDK4, PTTG1, FABP4, PADI4, AHNAK2, RIMS3, HLA-DRA, MCM10, HLA-DMA, PRSS23, FMOD, AZU1, ANGPTL2, SHOX2, ANXA3, KIF15, COL11A1, KIF4A, BANK1, AHSP, RAD51, GPLD1, ATF3, FAP, VPREB3, PTK2B, KLF1, HSPA1B, MYB, NIBAN1, CEP15, CYFIP2, FKBP14, VWF, SERPINB1, DEFA4, COL6A2, FCAR, PLEKHF2, PAM, ANK1, STBD1, LAMC1, IRF8, NKG7, S100P, DCLK1, CD38, PCSK5, PNMA2, PLCB1, TNFRSF17, LOXL1, PIK3CD, CRHBP, ADAM23, CAPN3, TPSAB1, EPHA4, MGAM, TLE4, BCL11A, OLFML1, BCL11B, SELENBP1, CD52, HERC5, HBA2, NUP210, ITGBL1, ELOVL4, CD300A, JCHAIN, COL6A3, CENPA, PRIM1, MS4A3, CD163, GLUL, TLR2, FEN1, HHEX, TBC1D19, LAT2, SPC25, LY75, COL16A1, CCNA2, GYPB, TACC2, UCP2, PRG3, ATP8B4, ELANE, PTPRC, CD19, PRG2, SPIB, POLQ, PPP2R3A, PLSCR1, FLRT3, NAV3, PTPRE, CD37, RRAGD, RNASE6, CAPN6, GPR18, DCHS1, HLA-DRB1, SPON1, PTPRF, EPHA3, LCN2, MMP23B, CD79A, PSMB9, LSS, ALAS2, PRKCB, QRSL1, TNFAIP8, NELL2, APOC1, SLPI, CYBB, TNFSF10, PAX5, PLK4, GRP, NCF4, ITGB2, C1QTNF3, MICB, ATF7IP2, KIF11, ITGA4, P2RX5, EWSR1, MN1, MCTP2, LTF, GAS7, TACSTD2, RBP4, HMCES, FZD1, CCNE2, RRM2, COL10A1, SSX2IP, HMGB2, HBG1, NEIL1, CRISP3, CORO1A, COL2A1, FCER1G, TLE2, CD79B, CD74, ARAP2, HMGA1, TSPAN5, WIF1, THEMIS2, LIMA1, PRTN3, GEM, ORM1, ASPN, PRKAR2B, MMP8, NFE2, SELPLG, CASP1, CCND3, GOLIM4, MATN2, HMMR, GIT2, CAMP, CENPM, ADGRG6, RASSF2, ADCY2, ARHGAP25, MME, ZFHX3, OGN, BTK, CD53, HMOX1, BUB1, MYL4, TARP, HS3ST3A1, FAR2, S100A10, PLCG2, CCND2, RHOH, BST1, TRAF3IP3, CD180, PRELP, ROR1, RASGRP2, MFAP3L, HTRA1, CREB5, LY86, HMBS, BHLHE41, TRIM14, HAPLN1, RASGRP1, MFAP2, WASL, ABCG1, PYGL, PF4, SLC22A4, EDIL3, DNTT, AIF1, IRF4, CDC20, LRIG1, CLEC5A, OLR1, EFEMP1, COL8A2, CDC7, PLAGL1, COL14A1, BLNK, IL7R, TYRO3, SEPTIN6, FAT4, RPS6KA1, ADD2, LBR, ARG2, SSPN, PTPN22, ARHGDIB, IGLL1, PRRX2, CRISPLD2, RAB27A, FGR, H2BC12L, LST1, CHI3L1, BUB1B, IKZF1, SLA, RUBCNL, FCGR3B, LCP2, SLC14A1, NAP1L3, SAMSN1, GULP1, DUSP10, ARHGAP19, RAG2, SLC4A1, THY1, GCH1, NCF1, CD69, MNDA, MSRB1, TPD52, KCNK1, TNN, MS4A4A, LAMP5, SCRG1, PTGER4, ZBTB18, PDZRN4, TRIM10, RNASE3, N4BP2L1, CD48, CEACAM8, CLEC1B, MMP2, SMC4, RUNX1T1, P3H4, EMX2, GPC1, CCR2, EAF2, PLEKHA1, SSBP2, EPCAM, HP, LILRA2, TPSB2, IL11RA, LAMA2, SEMA3C, LAIR1, GOLM1, ARHGAP15, HCFC1R1, IGF1, CSTA, SIX2, ITK, S100A8, GAP43, RBM38, RHAG, ATAD2, VPREB1, DEFA1, TGFB3, TTF2, ISG20, PLOD3, MPO, STAP1, SINHCAF, ENPP4, LCP1, PCLO, OAS2, NSD2, CSF3R, RAB11FIP1, CEACAM1, SPTA1, ITM2A, EPX, IMPA2, SMC2, SKAP2, ARL4C, OLFM1, HBA1, JUN, CYB5R4, INPP5D, PDGFRL, CHD7, RAG1, CD1D, ZNF107, HLA-DQB1, LRRN3, IRAG2, EVI2B, EGFL6, SNCAIP, SORL1, MS4A1, AURKB, LOXL2, ATP2A3, AEBP1, NPL, EPB42, CRISP2, RAD51AP1, IL1R2, FOLR3, SPON2, LAPTM5, CD5L, ME2, MFAP4, H2BC5, GNG7, EGFR, CD72, MYO1F, HCLS1, CCNB2, MEIS2, PSMB8, SLCO4C1, E2F5, FCMR, LDLRAD4, EYA2, NCAPH, GZMB, P2RX1, PLAC8, CDKN3, CDC50B, FBLN1, BPI, VRK1, FCN1, TGFB2, SYNC, CTSS, H1-4, RETN, ARRB2, HCK, PGLYRP1, PLEK, TMPO, HBD, CENPF, TIMP3, ITGAM, AMPD3, PARP8, SERPINA1, TRIM22, COL3A1, HLA-DQA1, S100A12, PELI2, DYNC1I1, SLC2A5, CCND1, RBFOX2, COL6A1, LYN, RAB20, LIG4, HBG2, CALD1, LMNA, RHCE, SLC4A4, TCL1A, CA1, CDA, SELL, TRIM2, NEDD4L, ZFHX4, VNN1, SPOCK1, ST6GAL1, TPX2, OSBPL3, CLEC2D, RIF1, CST7, P2RY13, EHD2, OLFM4, PIP5K1B, TAGLN, PTN, TF, S100A9, RGS2, ITGB5, BCL2A1, TOX, CAT, BCL7A, CHL1, GYPA, GNG4, TTK, HBB, RNGTT, STXBP6, MT1X, SERPINB10, MID1, PITX2, ADA2, P2RY14, OIP5, CELF2, RFC5, SOCS2, TKT, BTG2, IQGAP2, BIN2, SAMD4A, FECH, MKI67, MARCHF8, IL17RA, HLF, MAPK14, TAL1, XPNPEP2, TMEM131L, ARHGAP45, ALOX5AP, FYB1, RNASE2, MFNG, NEK2, PPBP, ERAP2, ANOS1, FGFR2, PSTPIP2, GPNMB, ICAM3, EZH2, CENPE, DNM1, ISLR, XK, TMEFF1, RAC2, KIF23, GCA, GMFG, FLI1, MMD, ASPM, CLC, BLM, SLC38A1, MSH2, DOCK2, UBE2C, POU2AF1, SYK, MYCBP, SNCA, GDF10, WASF1, IL18RAP, CYTIP, CDC42BPA, ACSL1, MAB21L2, GPC3, CD177, CEACAM6, NCF2, HLA-DPA1, THBS2, C11orf21, PDZRN3, CAP2, DCK, MBP, INHBA, ARG1, CDKN2D, MORC4, CYP4F3, RYR3, C5AR1, KIF2C, PSPH, MMP14, AURKA, ANTXR1, FPR1, PRKCD, KIF14, LILRB1, RARRES1, IL6ST, SETBP1, POSTN, DLGAP5, DPYD, RHD, DACT1, TRIM58, FUT4, MLXIP, AMPH, LILRB2, CSF2RB, TCEAL2, STX3, HLA-DMB, TCN1, MCC, SLC15A2, HK3, DIRAS3, TXNIP, ZEB1, CXCR4, TACC3, NCKAP1L, CTSG, DNMT3B, DPYSL3, ALOX5
Column: 1471-2164-8-458-S5.xls-Sheet1-Unnamed_1
Caption: the group of fusing/fused sutures, 28 genes were significantly (multiple testing corrected P < 0.0**5**)  Additional file 5Genes with > 2-fold differential expression between sutures. List of the top 829 differentially expressed genes with > 2-fold differential expression between fusing/fused and unfused suture tissue. A positive value indicates higher levels in fused sutures and a negative value indicates higher expression in unfused sutures  Click here for file

Genes (89): LZTR1, SYT11, YY1, AP2A2, ZNF93, PCDH9, YWHAZ, CLU, AGO2, CDK12, GPM6B, HNRNPR, MCM3AP, YWHAH, RUSC1, SLC12A4, KLF4, PSMA4, NUDT4, SND1, ZNF207, NCBP3, ADGRA2, HNRNPH3, CPA3, KPNA1, FOSB, MCL1, ALG13, MAML1, MAGOH, NUMA1, EN1, ZNF236, SERBP1, CSPG4, WAC, GLDC, SRSF7, GGT1, PSENEN, GOSR2, CYRIA, DNPEP, PRUNE1, PXMP2, LTBP1, RBM6, CCT2, HSD17B7, ATRX, HSPB7, SEC63, MAP2K5, SMC3, GLRX3, ABR, WNK1, MYL6B, SAMM50, SNX1, MAT2A, HCFC1R1, EXOC4, BUB3, LAMP1, NFIB, KIF1C, CORT, SRSF3, AMD1, PLA2G4A, SLIT2, DDR2, NMT1, ALX3, PLEKHB2, EIF1, RRM1, FOS, SLC1A4, BCL7C, NOLC1, CPSF6, TPRA1, BCAS2, MYCT1, TCF7, SEL1L
Column: 1471-2164-8-458-S10.xls-Sheet1-Unnamed_1
Caption: with P < 0.01 was produced from each pair-wise comparison (Additional files 8, 9, **10**)  Additional file 10Genes identified to be differentially expressed (P < 0.01) by matched pairs analysis between unfused coronal and lambdoid sutures. A positive value indicates higher expression levels in coronal sutures and a negative value indicates higher expression in lambdoid sutures  Click here for file

Paper: PMC2222648
